Gene lists read by software from the paper's tables and supplementary files (Rummagene). Names were converted to human gene symbols, whatever the organism studied; row order is not kept.

Genes (5): SLC4A1, HBB, AHSP, SCN2A, GATA1
Column: jcb1821083.nxml--Gene
Caption: coding density, and the number of CpG islands reflect the levels of gene association (**Table II**)  Characteristics of 2-Mb chromatin environments surrounding erythroid up-regulated genesHBAERAFSLC4A1GATA1HBBhba

Paper: PMC2542471
